Gene lists read by software from the paper's tables and supplementary files (Rummagene). Names were converted to human gene symbols, whatever the organism studied; row order is not kept.

Genes (9): AKR1B10, AKR1B1, AKR1C2, AKR1C4, AKR1A1, AKR7A2, AKR1C1, AKR7A3, AKR1C3
Column: v1.xml-Table_2-AKR

Genes (10): AKR1C3, AKR7A2, AKR1B10, AKR1B1, AKR1C4, AKR1D1, AKR1A1, AKR7A3, AKR1C2, AKR1C1
Column: v1.xml-Table_4-Enzyme

Paper: PMC3251162
